Gene lists read by software from the paper's tables and supplementary files (Rummagene). Names were converted to human gene symbols, whatever the organism studied; row order is not kept.

Genes (1719): PKN1, PCNT, NRDC, PCF11, DCTN4, BAG6, PDE2A, RNMT, PLA2G4C, PPP4R3A, MRPL20, GIMAP5, ZCCHC7, TRPM7, POP5, MISP3, SYNCRIP, PTPRC, ARMCX3, VAV1, FSAF1, TCIRG1, EMG1, CHD6, SNRPE, PLIN3, BPI, SRRT, ARHGAP18, MED23, TSPAN3, ASB8, BNIP3L, TMEM91, CASP8, CLN8, ALDOA, NSD3, PAXX, UBE2C, DUSP3, NOP56, CDK5RAP2, RPS27, LGALS3BP, SRP14, H2BC11, STAB1, ATP6AP1, ATG16L2, SSBP1, TCTA, BRD2, EGLN3, GSN, PARK7, GP6, DNTTIP2, SNAP23, LGALSL, RTF2, DOCK11, ELK3, ILF3, APBB1IP, PSAP, SLC4A1AP, TFAM, CCR7, ACER2, CARD16, FLII, EEF2, PGK1, IL32, GNG5, MOB1A, ZDHHC4, CELF1, PKHD1L1, NUDT21, AKIRIN2, GRB2, MOB2, BRD7, BAP1, RPS9, YWHAE, CNN1, PPP6C, CD99, TRMT13, F13A1, PDLIM5, SNCA, TMA16, GLIPR1, TMSB15A, CASP8AP2, WARS1, SRRM2, RPL12, VPS8, TIAL1, NDUFA6, MLLT3, RPL29, TTC17, RNPC3, OST4, RPL18A, GFI1B, TMEM39B, DOCK10, MYL9, NAA50, FCGR3A, ARHGAP15, ZZZ3, NDUFS5, BLOC1S6, ARID4A, KIAA0513, ATM, PHF3, LIMS1, NADSYN1, SIDT2, SERPINI1, REST, ECM1, H2BC12, ADI1, RALB, G6PD, ATP6V1E1, ADD3, SEPTIN7, LDAF1, UBAP1, PHTF2, CNTLN, HNRNPDL, SYTL4, SIRT2, RTN2, SYNE2, ACP1, PPP1R18, ZRSR2, ARPC3, EIF5, TCEAL9, PLXDC2, DDX10, RPS15A, MGAT4A, TBC1D25, COX6B1, CD3D, SLC25A30, ITGA2B, IDH3B, NCOR1, MTMR12, NUP205, DSTN, WDR70, ANXA6, CASP6, KIN, STK40, AGO2, ISCU, NAA25, EGFL7, HLA-DMB, ATP5PF, NAPG, TSPAN2, ARL15, SLAMF7, CLU, PDIA3, TRPV2, FKBP8, CDC5L, SAT1, CDC42SE2, LTN1, MTF2, PYGB, FNTA, RPS15, ATP6V1F, NMNAT3, CWF19L2, CD96, MICAL1, TUBB6, PKM, NQO2, DDX17, ATP2B1, EIF1B, TOP2B, CNTRL, COX7C, CD48, USP39, FABP4, RPS3, LSMEM1, REV1, RBM6, MTRF1L, SNRPD1, PBXIP1, ABCD4, LEPR, RPS8, EML4, MOB1B, TLE5, HADH, PFN1, NPC2, MORF4L1, DMAC2L, CORO1C, ANKRD36B, SMAD2, CETN2, WDR75, ACTR2, LYRM1, UBE2J1, BCLAF1, TSC22D3, NACA, AIG1, BRD4, LSM2, FMO5, CD81, TMEM50B, CD151, CDK2AP1, ARL2, YPEL5, GTF2A2, RGS10, AP1G2, HDAC3, AP1M2, STX4, AIP, EZR, OSBP2, HMOX2, CMC2, RBM26, FUT8, HBQ1, SPAG7, COPS3, PTPA, ZSWIM7, DDX1, CAVIN2, G3BP2, RPLP1, SDAD1, BEST3, G6PC3, CD79B, DDX27, RABGAP1L, HNRNPH1, GZMA, CALM2, GLA, GLG1, KANSL3, LAPTM4B, PRPF38B, TGFB1I1, RPL8, CGGBP1, CENPU, PDE5A, RANBP2, DHX36, RNF5, EPRS1, UBE2L6, GPI, CETP, PRUNE1, PRKAA1, SFSWAP, MAP7D3, CMPK1, EMC7, RALY, MICOS13, PLA2G12A, INPP4B, GOLGA4, PIM2, MYO15B, KCTD10, SRSF6, ATP11A, YWHAQ, PPBP, METTL5, SNRNP200, DIAPH2, PNKD, PARD3, RHOH, UBC, SKAP1, PFKM, PPIB, GPR137, ARHGEF12, RPUSD3, AKTIP, TRIM28, NT5C3A, ATP6V0A1, MEPCE, MPIG6B, FHL1, PSMD6, RBL2, CCT3, GCA, MYL12B, NR1H2, ATRX, SNRPG, KLRC1, NRBP1, KMT2E, CDC37, CRBN, ATP6AP2, CPSF1, PDLIM7, ILKAP, ERAP2, AFAP1L2, CDK5RAP3, CTSA, UPF3B, C12orf75, SPOCD1, GNG11, CALD1, PEAR1, SLC6A6, PPM1G, RAB37, RAB1B, NDRG3, SF3B1, PCMTD1, TUBB1, RP2, SELENOH, GSTO1, ACTG1, MCEMP1, TSPAN9, TUBA1B, FUS, ERAP1, LRP12, PACSIN2, PFDN4, TMOD3, LGALS12, LOXL3, MMRN1, CYB5D2, CHMP6, PWP1, CTC1, CAPN11, PARP8, MAN2A2, RAP1B, KATNB1, LUC7L, RNF6, RPL23A, DHRS3, ENO1, LY9, UBL5, LDHB, COPZ1, ANO6, ITK, USP16, BROX, SMOX, H2AC6, RPSA, DHX30, NSMCE1, RPS16, ETFA, RPS13, SEPTIN11, TMCO1, RGS18, SNRPB, CLEC2B, ANKRD44, VPS13C, HSDL1, WASF1, CDC25B, NDUFAF3, SH3BGRL2, EXOSC10, MGLL, DAP, RPL22, SNX29, EHD3, SPX, GPX1, RCOR3, IFI27L1, LSM1, PLOD2, MKRN1, NPTN, NUP155, RRAS, ABCA5, RHOC, CD27, OSTC, TMEM40, SERINC3, TXK, IFITM2, FCMR, CEP290, PA2G4, MPHOSPH10, PTPN18, SWI5, SRGN, NR2C1, TES, RPL35A, ID2, TMBIM1, DBNL, PBLD, SLC38A12, WDR13, PARP1, TRAT1, HOOK3, SERPING1, PSMC6, MAP3K1, SLIRP, FKBP1A, ANKRD17, MIF4GD, SGMS1, NOP58, CD3E, CALCOCO1, BTAF1, WIPI1, VIL1, ABTB1, TKFC, PPWD1, IFITM3, SEPTIN6, EIF4G2, MYLK, SP140, RBM5, IL2RG, ITM2A, RORA, FTH1, ELP1, PADI4, ABCC4, NPM1, STING1, GNLY, PIK3R1, BAD, CXCL5, TGOLN2, SH3BGRL3, EPS15L1, WASHC3, COTL1, UBE3B, RASA2, TADA3, FARS2, SCAPER, YTHDC1, PTP4A2, LAMTOR1, GRK2, RACK1, TBC1D4, PFDN5, HNRNPA1, CFLAR, DMAP1, NKAP, SP100, ITGB7, FBXW5, ANO2, TMEM11, WIPF1, GP9, MPP1, RPL27, KLF6, ASNS, CRELD1, MARCHF6, DEPDC5, ITGB1, ARG2, XPA, HK1, MTHFD2L, WBP2, SPIDR, HLA-DRB1, NT5C2, PSTPIP2, GIMAP7, KMT2A, C6orf62, SESTD1, LEPROTL1, CAP1, CHD2, NCAPD3, TM4SF1, TRIM13, PGRMC1, BOD1L1, CD59, PPM1A, RPL36, SP110, HTATIP2, KLRB1, NDUFB2, P4HB, PMPCB, DCUN1D1, PRDX5, METTL17, ABT1, ABHD5, THBS1, ADAM28, MFF, CMBL, RPL3, EIF4G3, DLST, ATP5MG, PATJ, IL2RB, GTF3C1, SUN1, STRAP, DNAJB6, NUSAP1, IDS, POLR2G, HIPK2, USP33, MMP1, USP8, SLA2, PAIP2, ALOX12, TPM4, PGD, ANKRD13D, CMTM5, SFPQ, IFI27L2, TEX9, CD36, SPINT2, COXFA4, C1GALT1, VPS26C, CD69, SH3BGRL, LYPLA1, EIF3H, RPL13, CREM, RPL34, NUCLEOLIN, TMBIM6, RPS18, PCMT1, SSR4, NDUFA5, TBPL1, CEP152, SHPRH, STAT3, TTLL7, CTSD, SGF29, TBXAS1, BABAM2, FCGR2A, LRBA, LARP1B, PTCD3, DEDD, SERPINB9, RPS4X, FTSJ3, AP2B1, NDUFA1, RAB7A, VCF2, DHX29, REXO2, B2M, PTPN22, RBM19, PGM2L1, VPS13B, CEP44, TBC1D9B, PCSK6, PTK2, CLEC16A, EEF1D, RPL27A, TEX2, SERPINB6, RPL35, DPP4, CD3G, TRIM58, SDCBP, ISCA1, PPM1N, CTTN, KIAA1191, CSRP1, LTV1, SH2D2A, ARF5, NELL2, TALDO1, GATA1, CYBA, UNC13D, CSTPP1, RAB32, TRRAP, AMN1, UQCR10, TREML1, ANP32E, MSN, TMEM167A, PRDX6, ACOT7, RESF1, CEP350, RPL9, CFAP161, TNRC6B, ARHGAP1, S100A8, CALM3, FAM32A, WSB1, CKAP5, MAP1B, SMC1A, SRSF2, NPL, SMS, YLPM1, CNN2, SMARCA4, NIPBL, EHMT1, VDAC3, LY6G6F, RSRP1, NSMCE4A, RPLP0, CD74, TPI1, YWHAZ, CA13, ARF1, LYAR, CLEC2D, TMEM230, CRYM, COPA, TANGO2, SH3GLB1, NID1, SLC40A1, TMSB10, UFD1, SMARCB1, MCPH1, CNPY3, TMF1, RAB27B, KLHDC8B, ATP5IF1, SIVA1, ARAF, OSTF1, ZNF367, DDX5, PTMA, SYF2, SELENOW, UTRN, NOSIP, CFL1, BBOF1, SLC10A3, RHOBTB3, TASP1, EIF2A, CTSW, EIF3K, CCDC93, RPL37, ATP6V1B2, RPL10, LTF, MTFR1L, CDA, OTUD5, MTIF2, IL7R, CCDC12, PTGS1, TIA1, POLR2B, TRAPPC4, CDKL1, KIF3C, STT3B, ARAP2, ATXN2L, GNB5, RSPH1, NAE1, CXCL16, NSA2, TTN, PRMT2, GON4L, SEC14L1, LAPTM5, ZFX, ATG9A, PALS2, MARS1, FCRL3, MCUB, CD19, KIF22, PYHIN1, UBE4A, SRSF7, PCYT1B, ACYP2, ARGLU1, BAZ2B, OGT, MAGED2, CYB5R4, MAPRE1, POLR2E, JMJD1C, SYNJ2, ARL6IP5, STMP1, MYCBP2, ERC1, STAU2, EGF, ADAM9, SNAP29, NAP1L4, CUX1, RSU1, RPL22L1, ASNSD1, MYH9, SRSF5, VDAC2, INSIG1, SVIP, KLHL6, ICAM3, MDN1, AQP10, SUMO2, RPL31, FBXO7, PRPF39, ACER3, ANKRD26, TFB1M, DENND2D, ESAM, LTBP1, CDC27, OAZ1, NAPA, SRPK2, EIF2AK1, CDKN1A, SNX1, ITGAL, RPL37A, TMEM219, GLOD4, SH2D1A, DDX39A, KCTD20, RPLP2, SREK1IP1, PCM1, PLEKHB2, BST2, NAP1L1, DDX24, STXBP3, CELF2, AIMP1, L3MBTL1, AKIP1, STARD3NL, CCDC174, PNN, RHEB, ACRBP, GRAP2, CD2, LRP10, ACTR10, UGP2, ZAP70, IFNGR1, POMP, AMFR, ZC3H15, IRF1, COMMD6, MON2, RAB8A, FAXDC2, CAPN1, RPS25, NHP2, BCL2L1, FAH, SMARCAD1, TMEM164, SELP, TPR, MFSD1, RPAP2, SLC35D2, SNX14, TPM1, DYNLT3, SSB, RPS29, EIF3F, RELCH, RPS3A, CDS2, FKBP2, BLTP2, XPNPEP1, MITF, GSTM4, TOLLIP, ARID3B, CD79A, CLEC1B, NIPSNAP3B, EIF4B, PROS1, ATP5MC2, ISG20, SPARC, TRIQK, RAB3GAP1, TBC1D13, TNPO1, IMPDH2, ATAD1, RPL24, SRRM1, RPL6, FAM107B, MARCHF2, ZNF185, NBPF3, SZRD1, GMPR, MBOAT2, RBM27, VAMP7, PEF1, MFSD2B, APOBEC3C, RAB31, RPL7A, GADD45A, MAN1A2, GOLGA7, CXXC1, SLFN5, ARPC5, TOPBP1, CLK1, TRIP12, SEPTIN2, IK, FUNDC2, TMEM258, ATG13, PNISR, PDCD5, CLIC1, XPC, C12orf76, AP1B1, U2AF1, TRUB2, TUBG2, NAMPT, SMPD1, TARDBP, TTC14, VPS28, ZFC3H1, LDLRAP1, SLC50A1, CLIC3, HINT1, CASP3, RPL30, TOMM20, TMA7B, PTCRA, HSBP1, CALM1, HTT, TFPI, DNAJC15, VWA5A, ZNF778, HNRNPD, MAP4K2, CALU, BSG, ATP6V1A, LMAN1, ARRB1, MINK1, SLC20A1, PIK3IP1, TPGS2, LCN2, GET3, LARP7, R3HDM4, WDR1, IFRD1, BCAP31, SRPRB, RAP1GDS1, TPM3, XAB2, LGALS8, FBL, TDG, HACD4, CWC22, SPTAN1, CHD3, MPC2, MATR3, GSTM3, WDR26, SLC37A1, EIF1, TUBB4B, CDC42SE1, PPIG, UBB, UCP2, LRP1, ZFAND2B, ATF4, ITGB2, UFL1, OGA, LXN, ESF1, SAT2, AP3S1, GNAS, BIRC3, HLA-A, ATOX1, SAFB2, ACTR1A, OCIAD2, KCNMB1, EIF3D, PRPF40A, CPQ, NUCB1, RPL18, SP2, ZFAND6, LUC7L3, CCNL1, EPB41, MRPS18B, PTPRA, RPS6, EPSTI1, PHKB, ATP6V0D1, HLA-E, KTN1, NUDCD2, HUWE1, UBE2D3, GNL3, PTPN2, HVCN1, RBMX, VCL, SREK1, FCER1G, C1orf198, HDGF, SAMD3, RPL23, DRC8, CNPPD1, NCKIPSD, IFI27, BLTP1, HSPE1, ASH1L, ANKRD36, NASP, HSD17B12, PFKL, NDUFB4, SRPRA, VIM, SNRPF, FRYL, CPED1, PFKP, CYB5R3, FNBP1, SMIM5, CAV2, PPP1R2, CDC42, DOCK8, MADD, UBE2B, RABEP1, ZNF638, KIFAP3, SERF2, SLC44A2, ICAM2, ANXA7, RABAC1, PNP, TSPYL2, ZNF346, ATP5F1E, H3-3B, NFE2, NPRL2, RFC1, UNC45A, THEM4, INO80D, LGMN, CNOT8, TMEM50A, STK26, EIF3M, RPL13A, CD82, ABCC3, PDGFC, NLRP1, TATDN3, ATP6V1G1, USP3, HSP90AB1, STOM, CYTH1, POLR2F, KDM5A, SDHA, TRANK1, AGBL5, RPS21, NAT10, SLC25A38, RPL4, FRMD3, VNN1, MRPL37, CASP4, MKNK1, SYNGR2, KLRD1, REV3L, ABHD4, YIPF3, NDUFS4, BSDC1, TXN, INF2, CEP295, PGGHG, ZYX, CAST, TUBA4A, ACAP1, RNH1, UBLCP1, ANKZF1, PRKDC, BECN1, TCERG1, KAT6B, S100A12, PDCD10, CYFIP2, RPL38, ARHGEF1, RDH11, CTNNA1, VAPB, BBLN, CLK4, MRPS31, GPAA1, ARL14EP, NME4, SUPT16H, TAX1BP1, EP300, NIPSNAP3A, EIF3E, MINDY1, RAB11A, SF3A1, HIGD1A, CARD19, MAP1A, LTB, PYGL, TBL3, SQSTM1, ARHGDIB, PRKACB, BUD23, ARID4B, EXOSC4, CD53, PKIG, FBXO38, CCDC141, VAMP3, NFATC3, SLC9A9, MAVS, EIF5B, RAB11B, SYNE1, DENND4B, MPL, LRPPRC, FMNL1, AZIN1, PARVB, ECE1, SNRNP27, CENATAC, BPTF, STIM1, ARF4, FNBP4, CEP85L, TUBB, CERS2, RPL28, UBTF, RFC2, SUMO1, UQCRH, LEF1, CIB1, FRG1, DKC1, CREG1, SH3TC2, YIF1B, RPL7, MAP4K1, METTL22, CHD8, BRD8, RAB5B, LARS1, ATP5MJ, NRGN, DYNLRB1, MBNL1, NUP210, CHD1L, TAGLN2, TMEM243, MYL6, DOK2, CD63, SNRPA1, NPRL3, PTPN4, POC1B, ADGRE5, ANAPC5, MFN2, CD247, LCK, SH2D1B, SLC38A1, DAB2, BRK1, SAFB, GAB1, EIF3G, CEBPZ, TAF1D, LAPTM4A, TRAPPC1, VAPA, EXOSC8, CENPC, TCF7, NDUFV1, ATR, MSRB3, RPS11, NOB1, ITPA, BDP1, SRSF11, CRYL1, RBM17, RAB29, GSS, PRTFDC1, PDCD11, FNBP1L, TPP1, RPS19, STX7, CAMP, AP1S2, CEP20, S100A9, AP2M1, PSIP1, IQGAP2, BCAP29, IL10RA, ST6GAL1, IL18RAP, RPS20, MGST3, FASTKD4, MEA1, CDC40, ANKRD36C, DDX55, MYL12A, NBDY, NXF1, NDUFA12, GAPDH, MTPN, GABARAPL2, PJA2, NOL8, LIMD2, RAB10, NOP53, NKTR, SELPLG, NKIRAS2, GCC2, VAMP8, PCNX1, TOMM7, EPC1, FAF2, MAST4, ACTN1, MTMR2, TRMT10B, SERPINB1, ADAT1, ODF2L, FAM162A, YWHAH, UXS1, RPS27A, ABLIM3, PPA2, GPSM3, HEATR5B, ATE1, UBE2L3, CCDC186, DNAJC10, ARLN, COMMD7, HNRNPU, CCNG1, BRIX1, CYCS, ALG6, DMTN, FLOT1, GZMB, TTC33, GCN1, TPT1, MPHOSPH8, ACTB, HLA-DMA, PPFIA1, NKG7, HDLBP, PRKAR1B, ITPRIPL2, IRF3, PRKD2, KPNB1, SPG11, SSBP2, DHX16, SOAT1, LEPROT, ATP5MK, RPS26, ESYT1, CCT7, DDX46, TCTN3, GCKR, UBXN1, RPL32, WDFY4, PABPC4, NUP88, STAT4, QTMAN, ARB2A, PPIA, TDP2, RBM39, RPL11, HCFC1R1, MBD4, SIAE, M1AP, CHMP5, FKBP11, TMED3, ITSN2, RPL10A, NUTF2, MAPK1IP1L, KRI1, TMEM140, TRMT112, BUB3, CRAT, OR2B6, KLRF1, EHMT2, TPST2, PLXNA2, CTNS, LARP4, CD4, IFI16, RBM10, TXNL4B, TRAM1, AP3D1, RPL5, DYNC1H1, EEF1A1, GPR108, SMC5, ANK1, RAB13, MACF1, TXNL1, H3-3A, IL27RA, HECTD1, NTAN1, AGTRAP, RHOA, NEK4, PRKCH, GDI1, TRAF3IP3, ZRANB2, RSL1D1, EIF3A, DPCD, BIRC6, STXBP2, ARPC1B, LIG1, PRKAR1A, CCNL2, CGRRF1, AUP1, NGDN, TNXB, SSR2, MS4A1, EZH1, RBM25, CYB5R1, GRSF1, MEI1, QARS1, F2R, GFM1, MIA3, CHD1, LAMB2, ABLIM1, PSMB8, ITM2B, DDX21, DERA, PHIP, PPDPF, ARPC2, HSP90B1, SELENOT, MRPS5, H2BC4, GPX4, BEX3, MICU1, CD226, MBD5, TEX264, CAPZB, SON, MEIS1, AAMP, LYST, SETD5, RTN3, N4BP2L1, NNT, RPS23, POLR1C, PRP4K, THYN1, SORL1, HMGB1, GLUL, CYTIP, RNF24, MTURN, ENTPD5, NINJ1, UBAC2, RPS7, HNRNPA3, PPP1R10, RPS2, DAZAP2, PTPRN, TBCB, CAMTA1, TNFSF13B, UIMC1, HPSE, OXNAD1, LYPLAL1, DENND4C, SIRPG, RAB6B, HSPH1, ITFG1, FERMT3, RPS14, UQCRB, SEC11C, BLTP3A, MYDGF, PCNP, U2SURP, PF4V1, PRPF6, SKP1, ADIPOR1, MAPRE2, CENPT, MDM4, UBL4A, GOSR1, AGPAT1, SCOC, SCP2, EEF1B2, FTL, RPS28, MCF2L, MCM6, CWC15, PIBF1, APRT, DGKA, SNX3, XK, GALM, GDE1, PLTP, C11orf58, RIOK3, ZCCHC17, MYO9A, RASA3, DCTN2, DCAKD, TAGAP, HIBCH, PLCB2, CAPN2, CAMK4, LSM8, TUFM, ATP6V0E1, LSM7, RPS12, HSPA8, EMCN, DMTF1, RNASET2, MRPL52, FXYD5, PTPN12, GPATCH11, MTOR, RPS5, SIGIRR, ZER1, ERLEC1, GK, TOR1AIP1, FLNA, MAP1LC3B, HAX1, TMC6, MFNG, CDK10, RAB5A, RNF213, PRKCB, UBXN11, ASAH1, SP140L, MED12L, SFXN3, DEFA3, TSC22D1, PCGF5, TRAPPC9, TMEM147, HARS2, BIN2, ALG5, CMIP, GPATCH8, PRRC2A, SNRPD2, FAU, HBD, SHOC2, NDUFB7, LTAP1, RPL21, SEC23A, VEPH1, APP, CAPZA2, FHL2, ARMCX6, CCDC66, CREBBP, ITGA4, GUCY1B1, NDUFAB1, STON2, VAMP4, RPL19, ZFAND5, RHBDD1, POLR1H, SSRP1, MMD, UBQLN1, BIN1, CSDE1, LAMP2, AP2S1, CNST, SKAP2, RPL14, ACIN1, ARID5B, EIF3L, MITD1, RPS24, GTF3C6, VWF, AKAP19, PCTP, TTC3, QSOX1, FECH, DYNLL1, TENT5C, RAB4A, ARNT, SCN1B, PGAM1, ANTXR2, MAP3K8, HSPB1, RGS6, TLN1, P2RX1, DNAH14, DNAJC19, VPS39, ORAI2, GNAO1, HPS1, HSPA5, CCNDBP1, CPNE5, AKAP13, DNAJB11, TIMP1, PDLIM1, HSPD1, ABCC5
Column: mmc6.xlsx-PAAD-Table_S5_related_to_Figure_2_-_Differentially_expressed_mRNAs_between_healthy_donor_platelets_and_TEPs_of_individual_tumor_types

Genes (1720): TMEM219, OTUD5, CHMP6, HLA-E, DHX36, RSPH1, ABHD4, ZER1, MTIF2, ATP11A, VPS13B, RPS3, PEAR1, IFI27, EIF2A, GCKR, IFNGR1, AMFR, PNN, EPC1, COTL1, SERPINB1, VAPA, SOD2, TCIRG1, HSPE1, CYB5R1, FMNL1, CGRRF1, LYRM1, UCP2, SNRNP27, NAP1L4, SCP2, RALY, NOP58, TRRAP, MCM6, SLC6A6, SMOX, SERPINI1, GSTM4, CARD16, RPS16, MTHFD2L, ILKAP, MAGED2, ASNSD1, SNRPA1, DNAJB6, SRRT, ITGB2, CLEC2D, SP2, EGLN3, TKFC, RP2, RPL37A, AGO2, EHMT2, RPL9, RNF213, PKN1, MGAT4A, THYN1, DDX46, TPR, LMAN1, HSPA5, MEPCE, CHD1, PPIG, BLTP1, SPOCD1, TMEM164, CPED1, APRT, LEPROTL1, ARID5B, RPS24, XK, XAB2, WIPF1, SZRD1, DOK2, SIDT2, CCDC174, AP1S2, CAP1, CDK5RAP3, ADAT1, APBB1IP, EIF5, DEFA3, NME4, CPNE5, EGFL7, NRDC, MOB2, SPAG7, GP6, EGF, NTAN1, MARCHF6, NLRP1, ARF4, NCOR1, SFPQ, MBOAT2, HSPH1, SIGIRR, RGS18, NUDCD2, TTLL7, RPL27A, RPL23A, SFSWAP, ZCCHC7, MRPS31, CTSD, BIRC3, LYST, SREK1IP1, H2BC11, SNRPD2, RPL11, SLC25A30, MAP4K2, FKBP1A, TMC6, CHD2, CCNG1, PCGF5, ACOT7, RABAC1, KIF22, STAT4, RSL1D1, TREML1, ASNS, LAPTM4A, RGS6, EIF3G, UBE4A, HAX1, BBLN, LTAP1, CASP3, TMEM258, AP1B1, PRDX5, CTTN, ZDHHC4, TAGAP, MYL9, ZAP70, PGRMC1, SH2D1A, RIOK3, VWF, SELENOH, RPL36, PSMD6, IFRD1, CAST, SPG11, CCNL1, ARL15, NDUFA12, CPQ, SSBP2, TLN1, SPINT2, PTPN2, RPS26, CAMK4, TTN, TMED3, XPA, NUCB1, SHOC2, BLOC1S6, KLRB1, IRF3, PTPN22, CYB5R4, DEDD, SPIDR, RBM5, CD81, DSTN, TAX1BP1, CNPPD1, MAPK1IP1L, KLHL6, SKAP2, ACTR2, MRPS5, HNRNPU, TMEM185A, HSP90B1, UBXN11, EIF2AK1, POLR2G, PHKB, PCMT1, IL10RA, MAPRE2, RPS6, PPIA, SLA2, ADI1, TRAM1, SMARCB1, ICAM3, LDLRAP1, DNTTIP2, PLOD2, LCN2, GADD45A, MFSD1, STIM1, RAB31, PDE5A, RPS9, RPL10A, RAB1B, TFB1M, PACSIN2, C12orf75, H2BC12, CRYL1, STX7, TOR1AIP1, LARP7, CEP295, TXK, ITFG1, FKBP8, CETP, RHOA, RPS8, MTPN, NASP, RAB3GAP1, STX4, RPL30, EZH1, RBM17, RPL28, SMS, ILF3, DYNC1H1, SNCA, TMBIM1, SAT2, ST6GAL1, TSPAN3, TSPAN2, DKC1, CIB1, NACA, LTN1, CLEC2B, SMPD1, CALM1, CLEC1B, RPS27, PAIP2, HDGF, RFC2, SSR2, ZFAND6, CMBL, RAB7A, ZRANB2, ATP5MK, CYB5R3, CALM2, CA13, KRI1, B2M, ANTXR2, SYNGR2, GNL3, LTB, NCAPD3, RTF2, ANK1, CNTRL, LIMS1, DBNL, ARID3B, ANKRD36B, SRPK2, VAMP3, AP3D1, SMARCAD1, DLST, CTNNA1, AQP10, STXBP3, NAPA, SF3A1, HNRNPA3, LTF, PRKAR1B, DUSP3, BST2, MFNG, ENO1, VNN1, ABTB1, WDR70, NRGN, PTPN18, SUPT16H, NIPBL, TFAM, ITM2A, YPEL5, BPI, POLR2E, CLK4, HIPK2, SEC11C, TCF7, SQSTM1, INF2, LSMEM1, ARPC2, TMEM230, UQCR10, SLC35D2, EIF4G3, INPP4B, TOPBP1, FAH, LARS1, GSS, MORF4L1, GPATCH11, BEX3, CDC42SE1, METTL22, SNRPG, UBAC2, NUP88, FCGR2A, NUSAP1, RPLP2, SHPRH, PRKDC, CAMP, U2AF1, MCEMP1, PPM1G, RPSA, ACTB, CWC15, SRP14, DHRS3, STMP1, NOL12, TMCO1, CDS2, GSTO1, TUBA1B, CNN1, SGMS1, TRMT13, ACAP1, EIF3M, OSTF1, HMGB1, LAMB2, G6PD, MAN1A2, ARRB1, BBOF1, BUB3, NDUFS4, MMP1, ZNF778, RPL22L1, ORAI2, ARHGAP1, UBL4A, LSM2, AIMP1, NQO2, PKHD1L1, ARHGEF1, RBM39, FAM107B, ITGA4, APP, NSD3, STK40, CHD6, TXNIP, TPT1, SNRPE, GPAA1, ODF2L, RAB6B, MCUB, WSB1, RABGAP1L, ATP6AP1, CD3G, CYBA, PCM1, MRPL20, CD69, DDX55, MMD, MICAL1, CNOT8, TATDN3, CWF19L2, MIF4GD, PCSK6, ICAM2, LDAF1, PDGFC, RAB8A, MPHOSPH8, MAP1LC3B, FMO5, MTMR12, PCYT1B, IL2RG, TUBB1, LRP12, GPATCH8, NOP56, ARG2, TSPAN9, FRG1, WDFY4, RPS14, LCK, CXCL16, SDHA, KLRC1, HVCN1, ITSN2, MBD5, IKBKG, PIK3IP1, BECN1, MPHOSPH10, DYNLRB1, CEP20, RESF1, MYL12A, PLIN3, PPA2, CD48, LIMD2, HACD4, PEF1, HSPD1, TRIP12, FAXDC2, RSRP1, TLE5, LOXL3, SLC37A1, KDM5A, MEA1, TPGS2, NAA38, CD3D, KIFAP3, PLA2G4C, COMMD6, PRKD2, ARL14EP, MGLL, VAV1, TNXB, SRRM1, GDI1, NUP155, TUBB4B, PF4V1, PPDPF, AKIP1, STING1, HOOK3, LAMTOR1, SSBP1, UPF3B, ASH1L, TES, PPP1R2, DDX24, CAMTA1, TANGO2, EXOSC10, RBL2, HCFC1R1, HPS1, AP3S1, RAP1B, RPS5, ZYX, NAA50, KLHDC8B, MICOS13, RPS13, RPS2, P4HB, SEC23A, RRAS, MAP3K1, CTNS, ABCC5, ECM1, FBXW5, DENND4B, SAFB2, G6PC3, BAG6, NT5C2, MAP7D3, ACYP2, EPS15L1, CLEC16A, C1orf198, TMEM11, BIRC6, LGALS8, PFKM, MAVS, CENATAC, SNRNP200, BCLAF1, RPS27A, PPWD1, ARAP2, HTT, H2AC6, RPL3, ARNT, ATG9A, RPLP0, DNAJB11, RNASET2, PGAM1, WIPI1, BAD, ASB8, MKRN1, EHD3, PYGL, MCF2L, SUN1, ANO2, NCOR2, HARS2, TMEM50B, CYB5D2, ERC1, MED12L, COXFA4, TXNL4B, ASAH1, UBE2C, PATJ, FCMR, ATAD1, PLA2G12A, RTN3, HNRNPDL, RPL8, STAT3, FTH1, ACER2, ABCA5, IL18RAP, RAB5B, CREM, DYNLT3, RAB11A, RSU1, ITGA2B, PGM2L1, INSIG1, MCPH1, TPST2, MRPS18B, PARP8, EPSTI1, MGST3, GPSM3, NKIRAS2, CD79A, YWHAZ, NDUFAF3, TNPO1, PTPRN, SOAT1, TTC14, DHX30, SGF29, SLC40A1, FBXO7, CD63, ARID4B, ANKRD26, NSMCE4A, LRPPRC, GIMAP7, METTL17, NGDN, NELL2, CNPY3, SLC4A1AP, S100A8, CCL4, AAMP, VAMP4, SP100, NDRG3, GGNBP2, TFPI, ATP5F1E, RPS19, WASHC3, GPX4, GCC2, AMN1, TRAPPC4, HECTD1, XPNPEP1, CFL1, SREK1, CDK5RAP2, DNAJC10, REV3L, PFN1, CYTIP, ANKRD13D, DHX16, EZR, MAN2A2, BRK1, ETFA, CTC1, NFE2, LARP4, ITGB1, SON, SLC20A1, ECE1, TRIM58, MPP1, GLIPR1, PAXX, M1AP, ARGLU1, RNH1, AKAP19, TOP2B, ZFAND2B, WASF1, FXYD5, EIF3D, FCER1G, PABPC4, PPP4R3A, GSN, RCOR3, SPX, BAZ2B, PTP4A2, SLC38A12, RPS7, TIA1, FRMD3, RPS18, SVIP, NPRL2, RPS12, PPIB, SRSF7, RELCH, PWP1, BCL2L1, HLA-DMA, ATP5MJ, LRP10, TEX9, IFI27L1, QTMAN, SH3TC2, SNX3, GPR137, GON4L, TBC1D4, STAB1, SLFN5, ARID4A, CAPN11, MPC2, FERMT3, CELF1, PGD, ACRBP, EIF1, VIL1, TRAF3IP3, TBXAS1, EMCN, SELENOW, KPNB1, MSRB3, PTCRA, PRPF40A, PTPRC, TBC1D13, PDCD5, TUBG2, CENPT, FUS, SERPINB9, PKM, VPS39, CYTH1, TMSB10, PBXIP1, TDP2, EPB41, TUFM, ABT1, NOSIP, PSMC6, VDAC3, AP1G2, CEP290, ARHGDIB, SRRM2, TM4SF1, KAT6B, RBM26, DYNLL1, C11orf58, STXBP2, COPZ1, FBXO38, HLA-A, NFATC3, HSBP1, NADSYN1, RPL24, CEP44, KANSL3, UBL5, PIM2, SKP1, RABEP1, STRAP, PLTP, METTL5, CLK1, CRELD1, LSM7, CERS2, SERPING1, NDUFA5, COPS3, CCDC141, EHMT1, MDM4, ALG5, NCKIPSD, ADAM28, YIPF3, ESYT1, TGOLN2, SNRPB, PHF3, EMC7, RPS3A, DOCK11, BAP1, EP300, SORL1, NPC2, ZCCHC17, YTHDC1, FUT8, ISCU, TXNL1, CSDE1, LUC7L, NAA25, ANXA6, IK, ACER3, EEF1B2, LY6G6F, COPA, ADAM9, BIN2, PRPF38B, ARHGEF12, TNFSF13B, CCDC66, SNAP23, PRPF6, POLR2B, CTSW, ITK, PTK2, FAM162A, RPS21, CNTLN, PTGS1, BNIP3L, POLR1C, TASP1, UBXN1, HDAC3, PNISR, CRYM, GUCY1B1, NDUFB2, BIN1, LXN, NNT, CD19, CRAT, YLPM1, CD99, CFAP161, SRSF11, PRKCB, GPX1, ACTR10, RPL31, SERPINB6, NUTF2, STOM, TSPYL2, PCF11, SF3B1, RTN2, ZRSR2, ANXA7, RPL37, ARL2, UIMC1, NR1H2, SRSF6, PFDN5, CLIC1, TMSB15A, ITM2B, MYLK, MED23, SLC25A38, NDUFV1, CHMP5, CORO1C, HUWE1, PADI4, TMOD3, RPL14, GOSR1, MS4A1, MMRN1, EIF3E, EIF3A, GNAO1, FRYL, NEK4, PCMTD1, SLC50A1, PARD3, RGS10, ADIPOR1, DDX10, MPL, TRAT1, AFAP1L2, TOMM7, RPS25, EEF1D, ANKRD36C, RFC1, GLA, GZMB, LIG1, KCTD20, FCGR3A, ATP5IF1, LEPROT, PTPN12, BLTP3A, ABLIM3, PIK3R1, GLUL, CLU, R3HDM4, HSP90AB1, SCOC, HIGD1A, HSD17B12, SLC10A3, RBMX, SLAMF7, RPS28, LAPTM5, WDR1, KLF6, IL32, ATP6V1A, NOB1, XPC, SEC14L1, RPL13, MFF, HLA-DMB, NDUFB7, CCNDBP1, GNG5, TMEM167A, USP33, QSOX1, BABAM2, G3BP2, LRBA, ATXN2L, TPM4, ELP1, PYHIN1, MKNK1, SRGN, SYTL4, PRDX6, FLOT1, FNTA, CUX1, EEF2, GPI, MACF1, NPRL3, ABLIM1, PRKCH, KLRF1, FNBP4, TSC22D3, HPSE, ITGB7, CSTPP1, CASP8AP2, NAPG, NID1, GPR108, LAPTM4B, SLC9A9, IMPDH2, IL27RA, PIBF1, DDX1, ATP6V1G1, SYNRG, PSTPIP2, S100A9, DGKA, OR2B6, STT3B, UBE2J1, ISCA1, TPM3, MAP3K8, PGK1, BDP1, EIF1B, DCTN4, CAPZB, ZNF185, H3-3B, ATP6V0A1, DDX21, PLXDC2, MPIG6B, HSDL1, ARPC3, SYNE2, ANKRD44, NUCLEOLIN, SELP, PRMT2, MLLT3, ESF1, FLII, PTCD3, ZNF638, CMIP, PFKL, CD82, MARCHF2, CDC5L, TTC3, RHBDD1, RAB32, PGGHG, PCTP, BTAF1, PPM1A, DENND2D, VAPB, OGA, BEST3, FECH, TTC33, PTPA, RPS20, TARDBP, GK, TMBIM6, MBD4, CGGBP1, TXN, TRUB2, EMG1, CD59, RPS23, EIF3K, PCNT, GAB1, GTF3C1, CASP8, SAFB, PSMB8, CMTM5, FARS2, CD3E, CAPN2, UBQLN1, MSN, RPL5, SIRPG, TMEM91, MYL12B, ZNF367, SNX14, MINDY1, TIMP1, AP2S1, RPL7A, DMTN, ATP5MC2, GRSF1, CHD1L, DDX27, ALOX12, RNPC3, HMOX2, COX7C, NAP1L1, SNRPF, RAB27B, RPS4X, ITPRIPL2, CAPZA2, UBE2D3, SYNCRIP, EIF4G2, CXXC1, STAU2, LRP1, UBAP1, LGALS3BP, SDAD1, GCN1, NDUFA6, BROX, ATP6AP2, CD151, GTF3C6, PSIP1, BCAP31, POP5, PJA2, GZMA, TAGLN2, EPRS1, MAPRE1, NBPF3, NKAP, IFITM3, CD27, DMAC2L, SH2D1B, CEP350, KCTD10, WDR75, ATM, CDC25B, RPL27, MTF2, RPL12, CCT3, CCT7, TUBB, SRSF2, CAVIN2, ARHGAP18, AP2M1, ATG16L2, MITF, TMEM40, SYNE1, UBE3B, GNB5, CXCL5, HBQ1, SH3BGRL, CMC2, MON2, ARMCX6, CCL5, ATP6V1F, ANAPC5, TMEM147, SMARCA4, ANKRD36, MITD1, CNST, HIBCH, ANKZF1, GLG1, ACTN1, SRSF5, BRD2, ARMCX3, NSMCE1, HK1, PRUNE1, FKBP2, CWC25, LEPR, RPL29, GET3, PDLIM1, CD226, RPL38, DNAJC19, SRPRA, VAMP8, YWHAQ, TCERG1, SDCBP, LYAR, RAB11B, FABP4, DPP4, LSM1, LEF1, HDLBP, CD247, CLIC3, OST4, GCA, SYF2, SSRP1, UFD1, LDHB, ESAM, CALM3, ID2, DCAKD, PRKAA1, CAV2, PRKACB, TADA3, PARVB, BSDC1, SUMO1, PRKAR1A, GALM, GNAS, STARD3NL, PRPF39, SCAPER, NDUFB4, ARF5, PLCB2, RPL7, SERINC3, MDN1, HSPB1, RPL21, ATP5MG, ALG6, EIF4B, CENPU, AUP1, RANBP2, RBM6, TPP1, TBCB, VEPH1, MFSD2B, REST, PFDN4, ARAF, KIAA0513, RASA2, SUMO2, CD4, MYCBP2, CDC42SE2, SFXN3, ATG13, POLR1H, ALDOA, RPL32, NRBP1, C12orf76, AGTRAP, GTF2A2, CDKN1A, SCN1B, CWC22, RPL35, RPS15, IDS, PFKP, SELPLG, AGPAT1, UBC, ABCC3, NAT10, CALU, GOLGA7, NPM1, NUP205, RNF24, PTPN4, MBNL1, SNRPD1, TRIM13, DOCK8, UFL1, MIA3, TOMM20, HNRNPD, TMEM50A, SETD5, GAPDH, LARP1B, FCRL3, GLOD4, KIN, MAP1B, AKAP13, TIAL1, UTRN, ATE1, RHOBTB3, UQCRH, TMEM243, PNKD, DRC8, ERAP2, ABCC4, VPS26C, ACIN1, CDA, CD53, CCDC186, RBM10, FTL, TUBGCP5, SPARC, GSTM3, TEX2, ZFX, ARPC5, SP140L, LTV1, BRIX1, RPS15A, RPL10, CASP6, UBE2B, NPL, SWI5, CRBN, NDUFAB1, GSTT1, SAT1, FLNA, UBE2L3, MINK1, VCF2, KIAA1191, RACK1, PRP4K, CALCOCO1, TRPM7, NAMPT, ITPA, NOL8, HTATIP2, MOB1A, ADD3, NCOA4, POLR2F, IL7R, PPFIA1, NKG7, EIF3F, MICU1, RDH11, VWA5A, UBTF, APOBEC3C, USP39, MAP1A, MRPS21, CYFIP2, FKBP11, DHX29, PLXNA2, LUC7L3, MTMR2, DPCD, WARS1, SH2D2A, RBM27, HSPA8, RPLP1, WDR26, DENND4C, IFITM2, CDC40, TBL3, CTSA, VPS13C, ITGAL, DDX17, AZIN1, FAM32A, GNLY, KTN1, SMIM5, SH3BGRL2, GDE1, ISG20, LTBP1, MAST4, FTSJ3, DIAPH2, ARLN, NHP2, LYPLAL1, EXOSC8, MYO15B, DMAP1, FHL1, MYL6, CELF2, TALDO1, PRRC2A, POC1B, EXOSC4, ATRX, DDX39A, PCNX1, DEPDC5, ATP6V0E1, RPL18, UNC13D, PDCD11, EML4, RAB5A, SIRT2, AIP, RPL6, NPTN, SLIRP, PARP1, CD79B, SKAP1, CNN2, PDE2A, MFN2, SLC44A2, ACP1, PDLIM5, RHOC, MRPL52, BCAP29, RNF6, CREG1, RPL13A, TEX264, TNRC6B, YWHAE, GATA1, WDR13, RPL22, TBC1D9B, ABCD4, GRB2, RAB29, AP1M2, RHOH, RPS29, RPUSD3, YWHAH, INO80D, BRD7, CFLAR, BOD1L1, SRPRB, UXS1, ACTG1, OAZ1, NSA2, ZSWIM7, IRF1, BRD4, TRMT112, RNF5, CDC27, MOB1B, OSBP2, NOP53, ATR, NXF1, VPS8, CDC42, CDK10, TRPV2, OSTC, TUBA4A, VPS28, NIPSNAP3A, LGALS12, PDLIM7, TMF1, TRAPPC1, SAMD3, ATP6V0D1, RPL35A, CCNL2, RBM25, TSC22D1, GFI1B, GOLGA4, CSRP1, TPM1, ANO6, RPL19, CKAP5, DNAH14, L3MBTL1, UBB, ACTR1A, AIG1, CDK2AP1, RORA, TMEM140, TTC17, ATP2B1, TGFB1I1, FHL2, PROS1, CD96, TRIM28, RAP1GDS1, TDG, BRD8, ERLEC1, RAB10, HINT1, GNG11, UNC45A, NUP210, RASA3, U2SURP, BSG, RPL18A, CARD19, NUDT21, ERAP1, H3-3A, ARHGAP15, F13A1, PDIA3, CMPK1, NKTR, ATF4, FNBP1L, CLN8, GRK2, SYNJ2, ZFC3H1, PPP1R10, ATOX1, NAE1, UBLCP1, PPBP, HLA-DRB1, FUNDC2, RPL4, ZZZ3, SERF2, USP3, PTMA, SMC1A, DCTN2, SSB, EEF1A1, NMNAT3, TBC1D25, ARB2A, SLC38A1, MEIS1, YIF1B, PKIG, OGT, EIF3H, SMAD2, PHTF2, BUD23, CCDC93, IFI16, IFI27L2, TMA16, PSAP, CDKL1, CAPN1, ABHD5, THBS1, RAB37, TBPL1, FAF2, PTPRA, RBM19, JMJD1C, COX6B1, TCTN3, MADD, MTOR, MTFR1L, ELK3, UQCRB, ZC3H15, MAP4K1, MTRF1L, AKTIP, CD36, LAMP2, DAZAP2, BPTF, ATP6V1E1, ARF1, FAU, MYH9, TPI1, GIMAP5, RAB13, DOCK10, NR2C1, KLRD1, GMPR, VCL, CEP85L, CPSF1, RPS11, STON2, CD74, KMT2E, PARK7, VDAC2, GP9, FNBP1, NBPF10, RAB4A, CCDC12, LY9, CHD8, CYCS, C6orf62, HNRNPH1, CENPC, PPP6C, VIM, SSR4, CASP4, S100A12, LGALSL, GABARAPL2, SNX1, EIF3L, AKIRIN2, KMT2A, GRAP2, PLEKHB2, PPM1N, HBD, TRAPPC9, MYDGF, KIF3C, HNRNPA1, IL2RB, CALD1, ZFAND5, SH3GLB1, PNP, TMEM39B, NDUFA1, COMMD7, PPP1R18, SIAE, FSAF1, RPAP2, DNAJC15, PDCD10, NINJ1, VAMP7, WBP2, PHIP, KCNMB1, TRANK1, TRIQK, CHD3, ATP5PF, CETN2, TAF1D, UBE2L6, SP140, SMC5, TUBB6, PRTFDC1, SESTD1, DDX5, NT5C3A, ARPC1B, ANKRD17, TRMT10B, THEM4, USP16, TCTA, CEP152, DERA, TOLLIP, N4BP2L1, SNX29, PYGB, RPL23, TCEAL9, PMPCB, ARL6IP5, DCUN1D1, CCR7, ENTPD5, CREBBP, LGMN, MTURN, HADH, BLTP2, REXO2, SIVA1, REV1, ZNF346, C1GALT1, AGBL5, IDH3B, HEATR5B, POMP, AP2B1, MYO9A, P2RX1, GFM1, SNAP29, CDC37, DAB2, KATNB1, DAP, UGP2, LYPLA1, CD2, F2R, OXNAD1, USP8, PBLD, EIF5B, PCNP, SPTAN1, ANP32E, RPL34, RALB, TENT5C, NIPSNAP3B, ATP6V1B2, SP110, RHEB, FBL, IQGAP2, RNMT, NDUFS5, MRPL37, OCIAD2, MATR3, DMTF1, SH3BGRL3, CEBPZ, FASTKD4, PA2G4
Column: mmc6.xlsx-PAAD-Unnamed_1

Paper: PMC4644263 (part 5 of 12)
